Paper: PMC6220311
Source: Rummagene, which extracts columns of genes from supplementary tables. Genes are given as human symbols even where the study used another organism, and not in the table's order.

Column: EMMM-10-e9060-s003.xlsx-Dataset_EV1-ENSG
Caption: enriched with OXA1L‐FLAG. Many nuclear‐encoded subunits together with known assembly factors were also detected (**Dataset EV1**)  Dataset EV1  Click here for additional data file
Genes (817): ABCB7 ABCD3 ACAD9 ACADM ACADVL ACAT1 ACO2 ACTB ACTG1 ACTR1A ACTR1B ADRM1 AFG3L2 AIFM1 AK2 ALDH18A1 ALDH2 ALDH3A2 ALDH9A1 ALDOA ALYREF ANXA2 APMAP APOO ARL6IP5 ASPH ATAD1 ATAD3A ATAD3B ATL2 ATP1B3 ATP2A2 ATP5F1A ATP5F1B ATP5F1C ATP5F1D ATP5IF1 ATP5ME ATP5MK ATP5PB ATP5PD ATP5PF ATPAF1 BCKDK BCLAF1 BLOC1S2 BMS1 BSG BYSL C1QBP CAD CALML5 CALR CALU CANX CAPRIN1 CAPZA1 CAPZB CBX1 CBX3 CCAR1 CCAR2 CCDC47 CCDC51 CCT2 CCT3 CCT4 CCT5 CCT6A CCT7 CCT8 CD2BP2 CDC42 CFL1 CFL2 CHCHD1 CHCHD2 CHCHD3 CHD3 CIRBP CISD2 CKAP4 CKAP5 CKB CLNS1A CLPB CLPP CLPX CLTC CNIH4 COA3 COLGALT1 COMT COPA COPB1 COPB2 COPE CORO1C COX15 COX20 COX4I1 COX5A COX5B COX6B1 COX6C COX7A2 COX7A2L COX7C COXFA4 CRYZ CS CSDE1 CSE1L CSNK2A1 CYB5B CYB5R1 CYB5R3 CYC1 CYCS DAD1 DAP3 DARS2 DAZAP1 DBN1 DCD DCTN1 DCTN2 DCTN5 DDOST DDRGK1 DDX1 DDX17 DDX21 DDX28 DDX46 DECR1 DERL2 DHCR7 DHX15 DHX30 DHX9 DIABLO DLD DMAC1 DMAC2 DNAJA1 DNAJA3 DNAJB11 DNAJC11 DNAJC19 DRG1 ECHS1 ECI2 ECSIT EEF1B2 EEF1G EEF2 EFTUD2 EIF2A EIF2S2 EIF3A EIF3B EIF3D EIF3E EIF3F EIF3G EIF3H EIF3I EIF3K EIF3L EIF3M EIF4B EIF4G1 EIF4G2 ELAVL1 EMC1 EMC2 EMC3 EMC4 EMC7 ENO1 EPHX1 ERAL1 ERH ERP29 ESYT1 ETFA EWSR1 FAF2 FAM162A FAM194C FAR1 FASTKD2 FASTKD4 FASTKD5 FAU FBL FH FKBP3 FOXRED1 FUBP1 FUS G3BP1 G3BP2 GADD45GIP1 GANAB GAPDH GAR1 GARS1 GATAD2A GCSH GEMIN7 GHITM GLO1 GNB1 GNL3 GNPAT GOT2 GPD2 GRPEL1 GRSF1 GSTP1 GTPBP10 H1-10 HACD3 HADH HADHA HADHB HAX1 HCCS HDAC1 HDAC2 HDLBP HIBCH HIGD2A HM13 HMOX2 HNRNPA0 HNRNPA2B1 HNRNPA3 HNRNPAB HNRNPC HNRNPD HNRNPDL HNRNPF HNRNPH1 HNRNPK HNRNPL HNRNPLL HNRNPM HNRNPR HNRNPU HSD17B12 HSD17B4 HSDL1 HSDL2 HSP90AA1 HSP90AB1 HSP90B1 HSPA5 HSPA8 HSPA9 HSPD1 HSPE1 HTATSF1 IDH3A IGF2BP1 IGF2BP3 IKBIP ILF2 ILF3 IMMT IRS4 JAGN1 KATNAL2 KHDRBS1 KHSRP KPNB1 KPRP KRT2 KTN1 LARP1 LARP4 LBR LDHA LDHB LETM1 LETMD1 LONP1 LRPPRC LRRC59 LSM3 LSM4 LUC7L3 MAGED2 MAIP1 MALSU1 MARCKSL1 MATR3 MBD3 MCAT MCM3 MCM5 MCM7 MCU MDN1 ME2 MEI1 MGA MGST2 MGST3 MIA3 MICOS13 MIF MKRN2 MLEC MOGS MPC2 MRM3 MRPL1 MRPL10 MRPL11 MRPL12 MRPL13 MRPL14 MRPL15 MRPL16 MRPL17 MRPL18 MRPL19 MRPL2 MRPL20 MRPL21 MRPL22 MRPL23 MRPL24 MRPL27 MRPL28 MRPL3 MRPL30 MRPL32 MRPL35 MRPL37 MRPL38 MRPL39 MRPL4 MRPL40 MRPL41 MRPL43 MRPL44 MRPL46 MRPL47 MRPL48 MRPL49 MRPL50 MRPL51 MRPL52 MRPL53 MRPL54 MRPL55 MRPL57 MRPL58 MRPL9 MRPS10 MRPS11 MRPS12 MRPS14 MRPS15 MRPS16 MRPS18A MRPS18C MRPS2 MRPS22 MRPS23 MRPS24 MRPS25 MRPS26 MRPS27 MRPS28 MRPS30 MRPS31 MRPS33 MRPS34 MRPS35 MRPS5 MRPS6 MRPS7 MRPS9 MRS2 MTA1 MTA2 MTA3 MTCH2 MTDH MTERF3 MTHFD1L MTPAP MTX1 MTX2 NACA NAP1L1 NASP NDUFA1 NDUFA10 NDUFA12 NDUFA2 NDUFA5 NDUFA8 NDUFA9 NDUFAB1 NDUFAF1 NDUFAF2 NDUFAF3 NDUFAF4 NDUFB1 NDUFB10 NDUFB11 NDUFB2 NDUFB3 NDUFB4 NDUFB5 NDUFB6 NDUFB7 NDUFB9 NDUFS1 NDUFS2 NDUFS3 NDUFS4 NDUFS5 NDUFS6 NDUFS7 NDUFS8 NDUFV1 NDUFV2 NDUFV3 NFU1 NIPSNAP1 NME4 NNT NOA1 NOLC1 NONO NPM1 NT5DC2 NUCB1 NUCB2 NUCLEOLIN NUDT21 OAT OCIAD1 OMA1 OS9 OSBPL8 OSTC OXA1L P4HB PA2G4 PABPC1 PABPC4 PAF1 PARK7 PARL PCBP1 PCBP2 PDE4D PDF PDHA1 PDHB PDIA3 PDIA4 PDIA6 PEX14 PFN1 PGAM5 PGRMC1 PHB1 PHF5A PHF6 PHGDH PIP PKM PNKD PNPT1 POLR2E POLRMT PPIA PPIB PPM1B PRDX1 PRDX2 PRDX3 PRDX4 PRDX5 PRDX6 PRKAR1A PRKAR2A PRKCSH PRMT1 PRMT5 PRP4K PRPF19 PRPF8 PSAP PSMA1 PSMA2 PSMA3 PSMA4 PSMA5 PSMA6 PSMA7 PSMB2 PSMB5 PSMC1 PSMC2 PSMC3 PSMC4 PSMC5 PSMC6 PSMD1 PSMD11 PSMD12 PSMD13 PSMD14 PSMD2 PSMD3 PSMD6 PSMD7 PSMD8 PTBP1 PTCD3 PTMA PTPN1 PYCR1 PYM1 QKI RAB10 RAB14 RAB1A RAB1B RAB21 RAB7A RACK1 RAN RANBP1 RBBP4 RBBP7 RBM10 RBM39 RCN1 RCN2 RDH11 REEP5 RFC4 ROCK1 ROMO1 RPL10 RPL10A RPL11 RPL12 RPL13 RPL13A RPL14 RPL15 RPL18 RPL18A RPL19 RPL21 RPL22 RPL23 RPL23A RPL24 RPL26L1 RPL27 RPL27A RPL28 RPL29 RPL3 RPL30 RPL31 RPL32 RPL34 RPL35 RPL35A RPL36 RPL37A RPL38 RPL39 RPL4 RPL5 RPL6 RPL7 RPL8 RPL9 RPLP0 RPLP1 RPLP2 RPN1 RPN2 RPS10 RPS11 RPS12 RPS13 RPS14 RPS15 RPS15A RPS16 RPS19 RPS2 RPS20 RPS21 RPS23 RPS24 RPS26 RPS27 RPS27A RPS28 RPS29 RPS3 RPS3A RPS4X RPS5 RPS6 RPS7 RPS8 RPSA RPUSD3 RRBP1 RSL1D1 RTCB RTN3 RTN4 S100A9 SAMM50 SART1 SCFD1 SCO1 SCP2 SDHA SDHB SEC11A SEC61A1 SEC61B SEC62 SEC63 SEL1L SERBP1 SERPINH1 SET SETX SF1 SF3A1 SF3A2 SF3A3 SF3B1 SF3B2 SF3B3 SF3B5 SFPQ SFXN1 SFXN2 SFXN3 SFXN4 SHMT2 SHROOM3 SIGMAR1 SLAIN2 SLC16A1 SLC1A5 SLC25A11 SLC25A12 SLC25A13 SLC25A20 SLC25A22 SLC25A24 SLC25A3 SLC25A4 SLC25A5 SLC25A6 SLC3A2 SLC4A1AP SLIRP SMIM20 SND1 SNRNP200 SNRNP70 SNRPA SNRPA1 SNRPB2 SNRPC SNRPD1 SNRPD2 SNRPD3 SNRPE SNRPF SNRPG SPCS1 SPCS2 SPIN1 SPTLC1 SRP14 SRP9 SRPRB SRRM2 SRRT SRSF1 SRSF2 SRSF3 SRSF5 SRSF6 SRSF7 SRSF9 SSB SSR1 SSR3 SSRP1 ST13 STARD9 STIP1 STMN1 STOML2 STRAP STT3A STT3B SUB1 SUPT16H SYNCRIP SYVN1 TAB1 TACC3 TADA2B TAGLN2 TARDBP TCP1 TECR TFAM TFB1M THOC3 THRAP3 TIMCC TIMM17A TIMM21 TIMM50 TIMM9 TIMMDC1 TMCO1 TMED10 TMED2 TMED9 TMEM109 TMEM126A TMEM177 TMEM33 TMOD3 TMPO TMSB10 TMX1 TOMM20 TOMM22 TOMM40 TOMM6 TOMM70 TPM3 TRA2A TRA2B TRAP1 TRIM28 TRIO TRMT10C TRUB2 TSFM TSR1 TUBB4B TUFM TXN TXNDC5 TXNL1 U2AF1 U2AF2 UBE2G2 UBR5 UFL1 UQCC1 UQCC2 UQCC6 UQCR10 UQCRB UQCRC1 UQCRC2 UQCRFS1 UQCRH UQCRQ USP15 UTS2 VAPA VAPB VCP VDAC1 VDAC2 VDAC3 VIM WDR6 WDR77 XRCC5 XRCC6 XRN2 YARS2 YBEY YBX1 YBX3 YME1L1 YTHDC1 YTHDF2 YWHAB YWHAE YWHAZ ZMPSTE24 ZRANB2

Column: EMMM-10-e9060-s003.xlsx-Dataset_EV1-Gene_names
Caption: enriched with OXA1L‐FLAG. Many nuclear‐encoded subunits together with known assembly factors were also detected (**Dataset EV1**)  Dataset EV1  Click here for additional data file
Genes (872): ABCB7 ABCD3 ACAD9 ACADM ACADVL ACAT1 ACO2 ACTB ACTG1 ACTR1A ACTR1B ADRM1 AFG3L2 AGK AIFM1 AK2 ALDH18A1 ALDH2 ALDH3A2 ALDH9A1 ALDOA ALYREF APMAP APOO ARCN1 ARL6IP5 ASPH ATAD1 ATAD3A ATAD3B ATL2 ATP1B3 ATP2A2 ATP5F1A ATP5F1B ATP5F1C ATP5F1D ATP5IF1 ATP5ME ATP5MG ATP5MK ATP5PB ATP5PD ATP5PF ATP5PO ATPAF1 BCAP31 BCKDK BCLAF1 BLOC1S2 BMS1 BSG BYSL C1QBP CAD CALML5 CALR CALU CANX CAPRIN1 CAPZA1 CAPZB CBX1 CBX3 CCAR1 CCAR2 CCDC47 CCDC51 CCT2 CCT3 CCT4 CCT5 CCT6A CCT7 CCT8 CD2BP2 CDC42 CFL1 CFL2 CHCHD1 CHCHD3 CHD3 CIRBP CISD2 CKAP4 CKAP5 CKB CLNS1A CLPB CLPP CLPX CLTC CNIH4 CNP COA3 COLGALT1 COMT COPA COPB1 COPB2 COPE CORO1C COX15 COX20 COX4I1 COX5A COX5B COX6A1 COX6B1 COX6C COX7A2 COX7A2L COX7B COX7C COXFA4 CRYZ CS CSDE1 CSE1L CTSD CYB5B CYB5R1 CYB5R3 CYC1 CYCS DAD1 DAP3 DARS2 DAZAP1 DBN1 DCD DCTN1 DCTN2 DCTN5 DDOST DDRGK1 DDX1 DDX17 DDX21 DDX28 DDX46 DDX5 DDX6 DECR1 DERL2 DHCR7 DHX15 DHX30 DHX9 DIABLO DKC1 DLAT DLD DMAC1 DMAC2 DNAJA1 DNAJA3 DNAJB11 DNAJC11 DNAJC19 DRG1 EBP ECHS1 ECI2 ECSIT EEF1B2 EEF1G EEF2 EFTUD2 EIF2A EIF2S2 EIF3A EIF3B EIF3D EIF3E EIF3F EIF3G EIF3H EIF3I EIF3K EIF3L EIF3M EIF4B EIF4G1 EIF4G2 ELAVL1 EMC1 EMC2 EMC3 EMC4 EMC7 EMD ENO1 EPHX1 ERAL1 ERH ERP29 ESYT1 ETFA EWSR1 EXOSC4 FAF2 FAM162A FAM194C FAR1 FASTKD2 FASTKD4 FASTKD5 FAU FBL FH FKBP3 FOXRED1 FUBP1 FUS G3BP1 G3BP2 GADD45GIP1 GANAB GAPDH GAR1 GATAD2A GATAD2B GCSH GEMIN7 GHITM GLO1 GNB1 GNL3 GNPAT GOT2 GPD2 GRPEL1 GRSF1 GSTP1 GTF2I GTPBP10 H1-10 H4C1 HACD3 HADH HADHA HADHB HAX1 HCCS HDAC1 HDAC2 HDLBP HIBCH HIGD2A HM13 HMOX2 HNRNPA0 HNRNPA2B1 HNRNPA3 HNRNPAB HNRNPC HNRNPD HNRNPDL HNRNPF HNRNPH1 HNRNPH2 HNRNPK HNRNPL HNRNPM HNRNPR HNRNPU HSD17B10 HSD17B12 HSD17B4 HSDL1 HSDL2 HSP90AA1 HSP90AB1 HSP90B1 HSPA5 HSPA8 HSPA9 HSPD1 HTATSF1 HYOU1 IDH3A IGF2BP1 IGF2BP3 IKBIP ILF2 ILF3 IMMT IRS4 JAGN1 KATNAL2 KHDRBS1 KHSRP KPNA2 KPNB1 KPRP KRT2 KTN1 LARP1 LARP4 LBR LDHA LDHB LETM1 LETMD1 LONP1 LRPPRC LRRC59 LSM3 LSM4 LUC7L3 MAGED2 MALSU1 MARCKS MARCKSL1 MATR3 MBD3 MCAT MCM3 MCM5 MCM7 MCU MDH2 MDN1 ME2 MEI1 MGA MGST2 MGST3 MIA3 MICOS13 MIF MKRN2 MLEC MMGT1 MOGS MPC2 MRM3 MRPL1 MRPL10 MRPL11 MRPL12 MRPL13 MRPL14 MRPL15 MRPL16 MRPL17 MRPL18 MRPL19 MRPL2 MRPL20 MRPL21 MRPL22 MRPL23 MRPL24 MRPL27 MRPL28 MRPL3 MRPL30 MRPL32 MRPL35 MRPL37 MRPL38 MRPL39 MRPL4 MRPL40 MRPL41 MRPL43 MRPL44 MRPL45 MRPL46 MRPL47 MRPL48 MRPL49 MRPL50 MRPL51 MRPL52 MRPL53 MRPL54 MRPL55 MRPL57 MRPL58 MRPL9 MRPS10 MRPS11 MRPS12 MRPS14 MRPS15 MRPS16 MRPS18A MRPS18B MRPS18C MRPS2 MRPS21 MRPS22 MRPS23 MRPS24 MRPS25 MRPS26 MRPS27 MRPS28 MRPS30 MRPS31 MRPS33 MRPS34 MRPS35 MRPS5 MRPS6 MRPS7 MRPS9 MRS2 MT-ATP6 MT-CO1 MT-CO2 MT-CO3 MT-ND1 MT-ND2 MT-ND3 MT-ND4 MT-ND5 MTA1 MTA2 MTA3 MTCH2 MTDH MTERF3 MTHFD1L MTPAP MTX1 MTX2 NAP1L1 NASP NDUFA1 NDUFA10 NDUFA11 NDUFA12 NDUFA13 NDUFA2 NDUFA3 NDUFA5 NDUFA6 NDUFA7 NDUFA8 NDUFA9 NDUFAB1 NDUFAF1 NDUFAF2 NDUFAF3 NDUFAF4 NDUFB1 NDUFB10 NDUFB11 NDUFB2 NDUFB3 NDUFB4 NDUFB5 NDUFB6 NDUFB7 NDUFB8 NDUFB9 NDUFS1 NDUFS2 NDUFS3 NDUFS4 NDUFS5 NDUFS6 NDUFS7 NDUFS8 NDUFV1 NDUFV2 NDUFV3 NFU1 NIPSNAP1 NME4 NNT NOA1 NOLC1 NONO NPM1 NSDHL NT5DC2 NUCB1 NUCLEOLIN NUDT21 OAT OCIAD1 OMA1 OS9 OSBPL8 OSTC OXA1L P4HB PA2G4 PABPC1 PABPC4 PABPN1 PAF1 PARK7 PARL PCBP1 PCBP2 PDF PDHA1 PDHB PDIA3 PDIA4 PDIA6 PEX14 PFN1 PGAM5 PGK1 PGRMC1 PHB1 PHB2 PHF5A PHF6 PHGDH PIP PKM PNKD PNPT1 POLDIP2 POLR2E POLRMT PPIA PPIB PPM1B PRDX1 PRDX2 PRDX3 PRDX4 PRDX5 PRDX6 PRKAR1A PRKAR2A PRKCSH PRMT1 PRMT5 PRP4K PRPF19 PRPF31 PRPF8 PSAP PSMA1 PSMA2 PSMA3 PSMA4 PSMA5 PSMA6 PSMA7 PSMB2 PSMB5 PSMC1 PSMC2 PSMC3 PSMC4 PSMC5 PSMC6 PSMD1 PSMD11 PSMD12 PSMD13 PSMD14 PSMD2 PSMD3 PSMD6 PSMD7 PSMD8 PTBP1 PTCD3 PTMA PTPN1 PUF60 PYCR1 PYCR2 PYM1 QKI RAB10 RAB14 RAB1A RAB1B RAB21 RAB5C RAB7A RACK1 RAN RANBP1 RBBP4 RBBP7 RBM10 RBM3 RBM39 RBM8A RCC1L RCN1 RCN2 RDH11 REEP5 RFC4 ROCK1 ROMO1 RPL10 RPL10A RPL11 RPL12 RPL13 RPL14 RPL15 RPL18 RPL18A RPL19 RPL21 RPL22 RPL23 RPL23A RPL24 RPL26L1 RPL27 RPL27A RPL28 RPL29 RPL3 RPL30 RPL31 RPL32 RPL34 RPL35 RPL35A RPL36 RPL37A RPL38 RPL4 RPL5 RPL6 RPL7 RPL7A RPL8 RPL9 RPLP1 RPLP2 RPN1 RPN2 RPS11 RPS12 RPS13 RPS14 RPS15 RPS15A RPS17 RPS18 RPS19 RPS2 RPS20 RPS21 RPS23 RPS24 RPS25 RPS27 RPS27A RPS28 RPS29 RPS3 RPS3A RPS4X RPS5 RPS6 RPS7 RPS8 RPS9 RPSA RPUSD3 RRBP1 RSL1D1 RTCB RTN3 RTN4 S100A9 SAMM50 SART1 SCFD1 SCO1 SCO2 SCP2 SDHA SDHB SEC11A SEC22B SEC61A1 SEC61B SEC62 SEC63 SEL1L SERBP1 SERPINH1 SETX SF1 SF3A1 SF3A2 SF3A3 SF3B1 SF3B2 SF3B3 SF3B4 SF3B5 SF3B6 SFPQ SFXN1 SFXN2 SFXN3 SFXN4 SHMT2 SHROOM3 SIGMAR1 SLAIN2 SLC16A1 SLC1A5 SLC25A1 SLC25A11 SLC25A12 SLC25A13 SLC25A20 SLC25A22 SLC25A24 SLC25A3 SLC25A4 SLC25A5 SLC25A6 SLC39A7 SLC3A2 SLC4A1AP SLIRP SMIM20 SND1 SNRNP200 SNRNP70 SNRPA SNRPA1 SNRPB2 SNRPC SNRPD1 SNRPD2 SNRPD3 SNRPE SNRPF SPCS1 SPCS2 SPIN1 SPTLC1 SRP14 SRP9 SRPRB SRRM2 SRRT SRSF1 SRSF2 SRSF3 SRSF5 SRSF6 SRSF7 SRSF9 SSB SSBP1 SSR1 SSR3 SSR4 SSRP1 STARD9 STIP1 STMN1 STOML2 STRAP STT3A STT3B SUB1 SUPT16H SURF1 SYNCRIP SYVN1 TAB1 TACC3 TADA2B TAGLN2 TAMM41 TARDBP TBL2 TCP1 TECR TFAM TFB1M THOC3 THRAP3 TIMCC TIMM17A TIMM17B TIMM21 TIMM50 TIMM9 TIMMDC1 TMCO1 TMED10 TMED2 TMED9 TMEM109 TMEM126A TMEM177 TMEM256 TMEM33 TMOD3 TMPO TMSB10 TMX1 TOMM20 TOMM22 TOMM40 TOMM6 TOMM70 TPI1 TRA2A TRA2B TRAP1 TRIM28 TRIO TRMT10C TRUB2 TSFM TSR1 TUBB4B TUBB8 TUFM TXN TXNDC5 TXNL1 U2AF1 U2AF2 UBE2G2 UBR5 UFL1 UQCC1 UQCC2 UQCC6 UQCR10 UQCRB UQCRC1 UQCRC2 UQCRH UQCRQ USP15 UTS2 VAPA VAPB VCP VDAC1 VDAC2 VDAC3 VIM WDR6 WDR77 XRCC5 XRCC6 XRN2 YARS2 YBEY YBX1 YBX3 YME1L1 YTHDC1 YTHDF2 YWHAB YWHAE YWHAZ ZMPSTE24 ZRANB2
